Gene lists read by software from the paper's tables and supplementary files (Rummagene). Names were converted to human gene symbols, whatever the organism studied; row order is not kept.

Genes (5): CYP2C9, CYP2D6, CYP2C19, CYP1A2, CYP3A4
Column: ADHM-14-0-s001.pdf-5-Unnamed_0

Paper: PMC11912100
